Paper: PMC12293004
Gene lists read by software from the paper's tables and supplementary files (Rummagene). Names were converted to human gene symbols, whatever the organism studied; row order is not kept.

Column: biomolecules-15-00918.nxml-Table_1-KEGG_Pathways
Genes (15): C9, F2, F5, LPL, DHCR24, DGAT2, C7, C5, ABCG5, F10, F8, SOAT1, DHCR7, C8A, CYP24A1
